Paper: PMC6739105 (part 15 of 20)
Gene lists read by software from the paper's tables and supplementary files (Rummagene). Names were converted to human gene symbols, whatever the organism studied; row order is not kept.

Column: aau4139_Table_S1.xlsx-Sheet1-Unnamed_6
Caption: Table S1
Genes (1052): ABCA7, ABHD5, ACACB, ACAT1, ACOX1, ACSL3, ACSL4, ACTN1, ACTN2, ADAM11, ADAM22, ADAM28, ADD2, ADGRB2, ADGRF5, ADIPOR2, ADNP, ADNP2, ADRB1, ADRM1, AGAP2, AGAP3, AGPS, AHR, AKAP11, AKAP9, AKT3, ALDH3A2, ALDH6A1, AMPH, ANGEL1, ANKMY2, ANKRD12, ANKRD44, ANLN, ANOS1, ANTKMT, ANXA11, AP2B1, AP3D1, AP4E1, AP5M1, API5, APLP2, APPBP2, AQR, AREL1, ARFGAP1, ARFIP2, ARHGAP31, ARHGAP33, ARHGAP5, ARHGEF10L, ARHGEF2, ARHGEF7, ARID1A, ARID1B, ARID4B, ARL3, ARMCX3, ARRDC2, ARRDC3, ARRDC4, ARSD, ASH1L, ASTE1, ATF2, ATG16L1, ATG2B, ATL1, ATN1, ATOSA, ATP11A, ATP11B, ATP11C, ATP1B1, ATP1B2, ATP2B3, ATP2B4, ATP2C1, ATP6V0B, ATP6V1B2, ATP6V1H, ATRX, ATXN7L3, B3GAT2, BAIAP2, BAZ1B, BCAR1, BCAT1, BCL6, BCLAF1, BCORL1, BEND4, BICRAL, BID, BIRC2, BLTP2, BLTP3A, BMAL1, BMF, BMP7, BRINP1, BRPF1, BRPF3, BTAF1, BTBD7, BTN3A3, BZW1, C19orf53, CA11, CACNA1I, CACNB3, CADPS2, CALCOCO1, CAMK2A, CAMTA2, CAND1, CAPRIN2, CAPZB, CARD10, CARNS1, CARS1, CBARP, CBFA2T2, CBFB, CBL, CBLL1, CBX5, CCDC47, CCDC85A, CCDC88C, CCNK, CD34, CDH7, CDK14, CDK16, CDK17, CDS2, CDV3, CECR2, CELF1, CELF2, CELF4, CELSR3, CEP170B, CEP192, CEP68, CHD8, CHORDC1, CIC, CIRBP, CLASP1, CLCN3, CLCN4, CLK1, CLN6, CLPTM1L, CLYBL, CMPK2, CMTR2, CNGA3, CNST, COBLL1, COL9A3, COMMD7, COX15, COX4I1, COX7A2, CPEB3, CPED1, CPOX, CPSF6, CRACD, CREM, CROT, CRTC1, CRYAB, CRYBG3, CRYL1, CS, CSDE1, CSNK1A1, CSNK2A2, CSPP1, CSRNP2, CSTF1, CTCF, CTNNA1, CUL1, CUL3, CX3CL1, CYB5R4, CYFIP2, DAD1, DBP, DCAF11, DCBLD2, DCUN1D1, DCX, DDX1, DDX17, DDX24, DDX5, DEPP1, DERL2, DGCR2, DGKB, DGKG, DHX8, DIMT1, DKK3, DLEC1, DLG1, DLGAP4, DNAJA1, DNAJA2, DNAJC12, DNAJC3, DNAJC5, DOCK3, DOP1A, DSP, DSTYK, DUSP1, DUSP6, DVL1, DYNC1I2, DYRK4, EARS2, EBF1, EDC4, EDF1, EDN1, EEF1A2, EEF1D, EHF, EIF2AK1, EIF2AK2, EIF2S2, EIF3M, EIF4B, EIF5, ELAVL2, ELL2, ELMO2, ELOA, ELOB, ELOVL2, ELOVL5, ELP1, ENOSF1, ENSA, EP300, EPB41L1, EPB41L2, EPC1, EPC2, EPHA6, EPHX2, EPN2, EPN3, EPSTI1, ERBB3, ERBB4, ERF, ERH, ERP44, ETV1, ETV3, EXOC1, EXOC4, EXOC5, EXOC6B, EXOSC2, EXTL3, EZH1, FABP3, FAM110B, FAM120A, FAM120B, FAM13B, FAM168A, FAM76B, FBXL20, FBXO42, FBXO8, FBXW11, FERMT1, FERMT2, FERRY3, FEZ1, FHIP2B, FHL1, FKBP14, FKBP5, FLI1, FLRT3, FMN1, FNDC3A, FNIP2, FOSL2, FOXJ2, FOXN3, FPR1, FRY, FRYL, FUNDC1, FUT8, FXR1, FYN, FZD1, GAB1, GABRA1, GABRA3, GABRA4, GABRB2, GADD45B, GALC, GALNT2, GANAB, GBF1, GBP1, GCLM, GDI2, GEMIN5, GGA2, GLCCI1, GLI3, GLRA3, GMPR2, GNA11, GNA13, GNAI3, GNAL, GNAO1, GNB1, GOLGA3, GOLGA4, GOLGA5, GPATCH1, GPER1, GPKOW, GPM6B, GPRIN1, GRAMD4, GRIN1, GRIPAP1, GSK3B, GSS, GTF2H2C, GTF2IRD2B, GTF3C1, GTF3C4, GTPBP1, GTPBP4, GYS1, H1-3, H1-4, H2AZ2, HBEGF, HDAC1, HDAC4, HDAC6, HDAC9, HDGFL3, HECTD1, HERPUD1, HES1, HHAT, HIPK2, HIVEP2, HLF, HNRNPA2B1, HNRNPH3, HNRNPL, HOMER3, HPS4, HS3ST4, HSD17B10, HSF2, HSP90AA1, HSP90AB1, HSPA4L, HSPA5, HTR2A, HUWE1, HYCC2, IBTK, ID2, IFNGR1, IGBP1, IGDCC4, IGF1, IK, IKZF5, IL17RB, IL4R, ING3, INTS11, INTS2, INTS3, IP6K2, IPCEF1, IPO5, IQSEC3, IRS1, ISOC1, ITPKC, JADE2, JMJD6, JOSD1, KARS1, KAT6A, KAT7, KCNAB2, KCNH4, KCNIP3, KCNJ2, KCNN2, KCTD10, KCTD17, KDM1A, KDM3A, KDM5A, KDSR, KEAP1, KHSRP, KIF1B, KITLG, KLF12, KLF3, KLF5, KLHL4, KLHL8, KMT2C, KMT2D, KMT2E, KMT5B, KPNA3, KYAT1, L3MBTL2, LAT2, LDAF1, LDHB, LENG1, LHX6, LIFR, LIMCH1, LIPE, LMO3, LRP6, LRRC28, LRRC7, LSG1, LUC7L, LYPD5, LYRM2, LYRM4, MACROH2A1, MAGI3, MAOB, MAP10, MAP1S, MAP2K4, MAP3K13, MAP3K4, MAP3K8, MAP3K9, MAP4, MAP4K4, MAP4K5, MAPK4, MAPK6, MAPK8, MAPK8IP2, MARK3, MAST1, MAST2, MAST4, MAT2B, MBD3, MBTPS2, MCUB, MDH1, MDK, MDN1, ME2, MED15, MED21, MED23, MEF2C, MFAP3, MGAT4A, MGST3, MICAL2, MICU3, MIEF1, MINPP1, MKNK2, MOB1B, MON2, MPPED2, MRPL19, MRPL37, MRPL43, MRPS24, MRPS34, MTA3, MTERF2, MTF2, MTMR3, MTMR4, MTMR9, MTREX, MVP, MXD1, MYCBP2, MYH7B, MYH9, MYNN, MYO9B, MYT1L, N4BP2, NAA15, NALCN, NBN, NCK2, NCOA1, NCOR1, NDST1, NECAB1, NECAB2, NEDD4L, NEFH, NEO1, NEUROD2, NEXMIF, NFE2L1, NFKB2, NFKBIA, NGDN, NIPAL2, NKTR, NLE1, NME3, NOP58, NOTCH3, NPAT, NPDC1, NPTX2, NQO1, NR1H2, NR3C1, NR4A3, NRIP2, NRIP3, NSF, NUAK1, NUB1, NUBP2, NUDCD3, NUP133, NUP160, NUP98, NXPH1, OAZ1, OGFOD1, OLFM1, OLFM3, OPN3, OPRK1, OSBPL6, OTUD5, PABPC1, PABPN1, PAFAH1B3, PAK3, PAK5, PALB2, PALM, PAPLN, PARD3, PARD6A, PCCA, PCGF6, PDCD4, PDCD5, PDE4C, PDS5B, PDZD4, PER3, PES1, PEX11G, PFDN4, PGBD2, PGRMC1, PHF3, PHKA2, PHLPP1, PHLPP2, PHRF1, PHTF2, PIANP, PIAS1, PIAS2, PICALM, PIGM, PIK3CB, PITHD1, PKD1, PKM, PKN2, PKP2, PLCD3, PLEKHA5, PLEKHH1, PLEKHO1, PLN, PLOD3, PLS3, PLSCR4, PLXNA2, PMP2, PMPCA, PNKD, POLA1, POLB, POLDIP2, POLDIP3, POLR2B, POLR2C, POMGNT1, PPEF1, PPM1A, PPP1R12A, PPP1R12B, PPP1R13B, PPP1R16B, PPP1R9B, PPP2CB, PPP2R5C, PPP5C, PQBP1, PRDM1, PRDM16, PRDM8, PRDX5, PRKACA, PRKAR1A, PRKCG, PRKCZ, PROX1, PRRC2A, PRRC2C, PSD, PSMA6, PSMC1, PSMD8, PSME1, PSME4, PTCD2, PTGES3, PTGS2, PTK2, PTPN4, PTPRU, PUM2, PUM3, PYGB, PYGM, QSER1, RAB11FIP3, RAB14, RAB21, RAB2B, RABEP1, RABGAP1, RAD23B, RAI1, RALBP1, RALGAPB, RANBP3, RANBP3L, RAPGEF1, RAPGEF4, RARB, RASD1, RASD2, RASGRF1, RASGRF2, RASIP1, RASSF4, RB1CC1, RBAK, RBFOX2, RBM18, RBM22, RBM24, RBM27, RBM41, RBM6, RBM7, RBMS2, RC3H2, RCN1, REST, RFC1, RFX2, RFX3, RFX4, RGP1, RHOA, RHOBTB2, RHOBTB3, RILPL2, RIOK2, RLF, RND2, RNF10, RNF14, RNF144B, RNF185, RNF19A, RNF4, ROGDI, RORA, RPL24, RPL26L1, RPL6, RPN2, RPRML, RPS16, RPS6, RPUSD1, RRAGB, RRN3, RSBN1, RSF1, RSRC2, RSRP1, RTKN2, RTRAF, RUBCN, RUFY3, RYBP, SAMD9L, SAMHD1, SARS1, SCG2, SCN9A, SDCCAG8, SDK2, SDS, SEC14L5, SEC22C, SEC61A1, SEC61A2, SEC62, SEL1L, SEMA3B, SEMA3C, SEMA6A, SENP6, SEPHS1, SEPTIN3, SERBP1, SERTAD4, SEZ6, SF3A1, SF3B2, SFPQ, SFSWAP, SGK3, SGPP1, SHANK3, SIK1, SIRT1, SIRT2, SKAP2, SLC11A1, SLC12A4, SLC1A5, SLC22A17, SLC24A1, SLC25A28, SLC25A40, SLC26A4, SLC2A1, SLC38A12, SLC39A14, SLC39A9, SLC44A1, SLC45A4, SLC4A4, SLC6A7, SLC7A14, SLC7A4, SLC9A7, SLCO4A1, SLITRK3, SMAD4, SMAD5, SMAP2, SMARCD3, SMC3, SMURF2, SNCAIP, SNCB, SNRNP40, SNX1, SNX10, SNX8, SORBS1, SORBS3, SORL1, SOX9, SPAG6, SPAG9, SPDL1, SPECC1L, SPEN, SPHK2, SPIN1, SPRTN, SPTLC2, SPTSSB, SRCAP, SRI, SRPK2, SRRM4, SRRT, SRSF5, SRSF6, ST13, STAG2, STARD7, STK25, STOML1, STRAP, STX1A, STYX, SUGP2, SYCP2, SYDE2, SYNDIG1, SYNGR1, SYNGR2, SYNJ2, SYT1, TAC1, TADA3, TARBP1, TARDBP, TAX1BP1, TBC1D23, TBX3, TCOF1, TERF1, TERF2, TESK2, TFRC, TGFBR3, THAP12, THRAP3, TIAM2, TIMM21, TIMM50, TIMP2, TJP1, TLR4, TM9SF3, TMC6, TMEM147, TMEM198, TMEM230, TMEM38B, TMOD3, TNFRSF10A, TNK2, TNPO3, TNRC6B, TNRC6C, TNS3, TOLLIP, TOMM22, TOP2B, TOX, TP53BP1, TPD52, TPR, TRA2A, TRAM1, TRIB2, TRIM25, TRIM67, TRIO, TRIP11, TRIR, TRMT11, TRMT5, TRMT9B, TRNT1, TRPC1, TSC22D3, TSHZ2, TSLIG3C, TTC17, TTLL11, TTPAL, TUT7, TVP23B, TWNK, TXLNG, TYRO3, U2AF2, UBA1, UBAP1, UBE2D1, UBR7, UNC5A, UPF1, USE1, USP10, USP11, USP14, USP28, USP30, USP9X, USP9Y, UTP20, UTP6, VAMP3, VAPA, VASH1, VIM, VN1R1, VPS4B, VPS8, VTI1B, VWF, VXN, WAC, WAPL, WBP11, WDFY4, WDR1, WDR43, WDR7, WNK1, WSB1, WSCD2, WWC3, WWP1, XYLT1, YBX1, YKT6, YPEL1, YTHDC1, ZBTB17, ZBTB4, ZC3H11A, ZC3H14, ZC3H15, ZC3HC1, ZDHHC2, ZEB2, ZFAND5, ZFAND6, ZFAT, ZFHX4, ZFP14, ZFP30, ZFX, ZFYVE26, ZFYVE9, ZIC1, ZIC2, ZKSCAN1, ZMIZ1, ZMPSTE24, ZMYM6, ZNF112, ZNF140, ZNF141, ZNF146, ZNF160, ZNF184, ZNF189, ZNF195, ZNF200, ZNF207, ZNF226, ZNF227, ZNF257, ZNF263, ZNF264, ZNF268, ZNF280D, ZNF283, ZNF287, ZNF30, ZNF300, ZNF304, ZNF329, ZNF35, ZNF37A, ZNF416, ZNF428, ZNF436, ZNF454, ZNF462, ZNF484, ZNF492, ZNF493, ZNF501, ZNF502, ZNF506, ZNF510, ZNF527, ZNF544, ZNF546, ZNF549, ZNF555, ZNF557, ZNF558, ZNF562, ZNF582, ZNF587B, ZNF596, ZNF614, ZNF626, ZNF638, ZNF649, ZNF660, ZNF665, ZNF699, ZNF721, ZNF728, ZNF761, ZNF765, ZNF772, ZNF780B, ZNF813, ZNF84, ZNF85, ZNF98, ZRANB1, ZSCAN12, ZW10, ZZEF1, ZZZ3

Column: aau4139_Table_S1.xlsx-Sheet1-Unnamed_8
Caption: Table S1
Genes (1040): AAMP, ABCB6, ABCC10, ABCF2, ABCF3, ABHD17B, ABI2, ABLIM1, ABR, ACACB, ACO1, ACSL3, ACSS3, ACTL6B, ACTR6, ADAMTS2, ADCYAP1R1, ADGRB3, ADIPOR2, ADM, ADNP, ADRB1, ADRM1, AFF4, AHNAK, AHSA1, AK6, AKAP11, AKAP9, AKR1C3, AKT3, ALDH18A1, ALDH3A2, ALG6, ALKBH1, AMPH, ANAPC1, ANGEL1, ANKH, ANKMY2, ANKRD40, ANKRD44, ANKRD9, ANKS1A, ANO3, ANO8, ANTKMT, AP4E1, AP4S1, AP5M1, APBA2, APLP2, ARCN1, ARF1, ARFGAP1, ARHGAP31, ARHGEF1, ARID1B, ARID4A, ARPP21, ARRDC3, ASB1, ASH2L, ASNSD1, ATG16L1, ATL3, ATN1, ATOSA, ATP11B, ATP2B3, ATP2B4, ATP5F1E, ATP6AP1, ATP6V1D, ATP8B1, ATRX, ATXN2, ATXN7L3, B4GALT1, BBC3, BCAP29, BCAT1, BCL11A, BCL11B, BCL2L2, BCL7A, BCL7B, BCL7C, BDP1, BICRAL, BIRC2, BIRC6, BLCAP, BMP7, BOD1L1, BPTF, BRD1, BRD7, BRD9, BRPF3, BTAF1, BTBD7, C10orf88, C2CD2L, C3orf18, CACNA1G, CACNB1, CACYBP, CALCOCO1, CALML4, CAMK2B, CAMK4, CAMKK2, CAPG, CAPRIN2, CARS1, CASP8AP2, CBARP, CBFB, CC2D2A, CCAR1, CCDC186, CCDC47, CCDC92, CCN3, CCNC, CCND3, CCNK, CCP110, CD200, CDC14A, CDC14B, CDC16, CDC23, CDC42, CDH20, CDH3, CDIP1, CDK13, CDK2, CDK5RAP2, CDK5RAP3, CDKN1B, CDS2, CDV3, CELF2, CENPB, CEP170B, CEP192, CEP76, CFAP20, CGNL1, CH25H, CHD6, CHD8, CHD9, CHKA, CHORDC1, CIAPIN1, CIC, CILK1, CLASRP, CLIP3, CLK1, CLNS1A, CNKSR2, CNNM1, CNP, CNST, CNTFR, COBLL1, COL19A1, COL5A3, COL9A3, CORO1A, COX15, COX6A1, COX7B, CPEB3, CPLX1, CPNE6, CPOX, CRACDL, CREB3, CRLS1, CRPPA, CRYBG3, CTCF, CTIF, CTTN, CUL1, CUL2, CUL3, CUX2, CWF19L1, CYBRD1, CYLD, CYTH4, DAAM2, DBN1, DBP, DCLK3, DCUN1D1, DDB1, DDX17, DDX50, DDX6, DERA, DERL2, DESI1, DGCR2, DHX30, DHX37, DIS3, DISP1, DKK3, DNAJA1, DNAJA2, DNAJB5, DNAJB6, DOCK3, DOCK9, DOP1A, DPYSL3, DSP, DSTN, DUSP1, DUSP16, DUSP4, DVL1, DYNLL1, EEF1D, EGR1, EGR2, EIF2AK1, EIF2S2, EIF3I, EIPR1, ELAVL2, ELK1, ELP1, EMC2, ENPP5, EP300, EPB41L1, EPC2, EPDR1, EPHA6, EPS8, ERBB2, ERC1, ERLEC1, ERLIN1, ERP29, ESF1, ETFB, ETV1, ETV3, ETV5, EVC, EXOSC5, EYA1, EZH1, FAF2, FAM120A, FAM162A, FAM168A, FAM76B, FANCB, FASTKD2, FAT1, FBL, FBXO30, FBXW11, FBXW7, FGF12, FGF14, FGFR2, FHIP1B, FHL1, FKBP5, FLOT1, FNDC3A, FNDC3B, FNDC4, FNIP2, FOXC1, FOXJ2, FOXN3, FOXO3, FOXP2, FOXQ1, FSD1L, FUBP3, FUNDC1, FUS, FUT8, FZD3, G3BP1, GAB2, GABARAPL1, GABRG2, GALNT16, GANAB, GAREM1, GAREM2, GATAD2B, GATB, GBA2, GCN1, GEMIN5, GGT5, GIMAP6, GIT1, GKAP1, GLCCI1, GLI3, GLP2R, GLRB, GLRX3, GLUL, GMCL1, GMNN, GNA11, GNA15, GNB1, GNB4, GNPNAT1, GOLGA3, GOLGA5, GOPC, GPKOW, GPR107, GPR6, GRAMD2B, GRB14, GRIPAP1, GRPEL2, GSK3B, GTF2H1, GTF2IRD2, GTF3C1, GTF3C4, GUK1, GYG2, H2BC5, HACD3, HCFC1, HDAC9, HDGF, HEATR6, HEBP2, HECTD1, HELLS, HERPUD1, HIC1, HIGD1A, HIP1, HMGB3, HNRNPC, HS6ST1, HSD17B14, HTATSF1, HUWE1, IARS2, ICAM2, ICAM5, ICE1, ID1, ID2, IER5, IFI44, IFI44L, IFI6, IFIT3, IFRD1, IKZF5, IL10RA, IL4R, ING3, INO80D, IP6K1, IPO5, IQCC, IQSEC1, IRAG1, IRF2BP2, ITGAV, ITGB1BP1, ITGB4, ITGB8, JADE1, JAK2, JMJD4, JMJD6, JTB, KANK1, KANSL3, KAT6A, KCNA1, KCNAB2, KCNH2, KCNH4, KCNIP2, KCTD17, KDM4A, KDM5B, KDM7A, KEAP1, KIAA0586, KIAA1143, KIAA1549L, KIF13B, KIF16B, KIF21A, KIF2A, KITLG, KIZ, KLF12, KLF2, KLF4, KLF7, KLHL2, KLHL20, KLHL42, KLHL9, KMT2A, KMT2D, KMT5B, LAPTM4A, LAPTM4B, LARP1, LARP6, LGALS3BP, LHX6, LIMCH1, LIMK1, LINGO1, LIPE, LMNB2, LMO3, LRFN3, LRRC58, LRRC59, LRRFIP1, LSG1, LTAP1, LTBP4, MACROH2A1, MAEA, MAGI3, MAOB, MAP3K9, MAP4K4, MAPK1, MAPK14, MAPK6, MAPK8, MAPK9, MAPRE1, MAST3, MAST4, MAVS, MBD3, MCF2L, MCM5, MECOM, MECP2, MED13, MEF2A, MEF2C, MEGF11, METRN, MFAP3, MFGE8, MGA, MGAT4A, MGLL, MGRN1, MICAL2, MID2, MKRN2, MLH3, MOBP, MON2, MPHOSPH9, MRGBP, MRPL22, MRPL32, MRPL43, MRPL49, MRPS12, MRPS24, MRPS34, MRTO4, MSL2, MT3, MTA3, MTDH, MTIF2, MTMR2, MTREX, MXD1, MYC, MYEF2, MYH11, MYH14, MYL12A, MYL6, MYO18A, MYO9A, MYRF, NACC1, NALCN, NAT14, NBN, NCBP1, NCBP2, NCBP3, NCEH1, NCKAP1, NCOA1, NCOA2, NCOA3, NDFIP2, NDUFA1, NDUFB3, NDUFB4, NDUFB7, NEBL, NECAB3, NECAP1, NEDD9, NEFH, NEFM, NEK4, NEO1, NEURL1, NFAT5, NFATC2, NFE2L1, NFE2L3, NFIC, NGEF, NLE1, NLGN4Y, NME5, NOA1, NOAZFP, NOL4, NOP58, NOVA2, NPTX2, NPY1R, NR3C1, NR4A1, NR4A3, NRCAM, NRSN1, NRXN2, NSD2, NSF, NT5C2, NUB1, NUFIP2, NUMBL, NUP133, NUP214, NUP43, NXPH1, OARD1, OCLN, ODC1, OGN, OLFM1, OLFM3, OLR1, OPHN1, OPRK1, OSBPL3, OSBPL6, OTUD5, P2RY1, PABPC1, PABPC4, PABPN1, PACC1, PALLD, PALM, PALS2, PANK3, PAPOLA, PCCA, PCDH11X, PCDH17, PCYOX1L, PDCD2, PDE4A, PDYN, PDZD4, PEBP1, PELI3, PFN2, PGM1, PGM5, PGR, PHACTR3, PHF14, PHF21A, PHF21B, PHF23, PHF3, PHLPP1, PHTF2, PIAS2, PIBF1, PIH1D1, PIK3C3, PIN1, PIP5K1A, PIP5K1C, PKN2, PKP1, PLCB2, PLD1, PLEKHA5, PLEKHH1, PLPPR2, PLXNA2, PMP2, PNN, PODXL2, POFUT1, POLR1F, POLR2F, PON2, PPARGC1A, PPDPF, PPFIA2, PPM1F, PPM1H, PPP1R12B, PPP1R13B, PPP2R2C, PPP2R5A, PPP4R4, PQBP1, PRDX5, PREPL, PRKACA, PRKAR1A, PRKCZ, PRMT5, PROSER1, PROX1, PRR12, PSD, PSMC1, PSMC4, PSMD14, PSME1, PSME4, PSRC1, PTCHD1, PTGES3, PTGFR, PTGS2, PTPN23, PUM2, PYGB, PYROXD1, QKI, QPCT, R3HDM1, RAB10, RAB11B, RAB11FIP3, RAB14, RAB18, RAB3IP, RAB7A, RAB9A, RALGPS2, RALYL, RAN, RANBP3, RAPGEFL1, RARB, RARRES2, RASAL1, RASAL2, RASD1, RASIP1, RBBP8, RBFOX2, RBM22, RBM24, RBM3, RBM39, RBM7, RBP4, RBPJ, RC3H2, RESF1, REST, RFX4, RGCC, RGS2, RHBDL2, RHOA, RHOQ, RIC1, RIOK2, RIOK3, RMP64, RNF111, RNF24, ROCK1, RORA, RPH3A, RPL34, RPL35, RPL6, RPRD2, RPS11, RPS15, RRM2B, RSBN1, RSRC1, RSRP1, RTCB, RTN4R, RTRAF, RUNDC3A, RUNX1, SAMM50, SART3, SCN1A, SDC4, SDCBP, SDCCAG8, SEC23A, SEC23IP, SEC24C, SEC63, SEH1L, SEMA7A, SENP1, SETD1A, SETD2, SETD5, SF3A1, SF3B2, SFPQ, SFXN3, SGK1, SGK3, SGSM3, SH3GL2, SH3GLB1, SHOC2, SHPRH, SIRT1, SLC12A5, SLC1A2, SLC22A17, SLC23A2, SLC25A15, SLC2A1, SLC2A3, SLC32A1, SLC35H1, SLC38A2, SLC39A7, SLC5A3, SLC6A1, SLC6A15, SLC9A2, SLK, SMAD5, SMAD6, SMAP2, SMARCA1, SMARCA2, SMARCD3, SMC1A, SMG6, SMO, SNRNP70, SNRPB, SNRPD3, SNX10, SNX30, SOAT1, SON, SORCS1, SOX11, SOX6, SP4, SPAG9, SPAST, SPEF1, SPEG, SPEN, SPG11, SPRY3, SPTB, SPTLC1, SRARP, SRP54, SRP68, SRRT, SRSF4, SS18L2, ST13, ST8SIA5, STAG1, STARD13, STK17B, STK4, STMN1, STRAP, STUB1, STX10, SUCO, SUGT1, SV2C, SYNCRIP, SYNDIG1, SYNE1, SYNJ2, SYP, SYT1, SYT17, TAB2, TADA3, TAF12, TAF1D, TAF2, TAF8, TANC1, TBC1D20, TBC1D22A, TBC1D23, TCF3, TCOF1, TDP1, TDRD1, TDRD3, TGIF1, THADA, THAP2, THEMIS2, THSD4, THUMPD3, THYN1, TIGAR, TLE2, TLE5, TM7SF3, TM9SF4, TMED2, TMEM127, TMEM14A, TMEM160, TMEM87A, TMSB10, TMTC4, TMX3, TNC, TNRC18, TNRC6B, TNRC6C, TOE1, TOLLIP, TOM1, TOMM34, TONSL, TOX, TP53BP1, TP53INP2, TPD52, TPR, TRAPPC5, TRHDE, TRIM28, TRIM35, TRIP4, TRMT10A, TRO, TSC22D1, TSPAN9, TTC1, TTC14, TTC17, TUBA1A, TUBB4A, TULP3, TULP4, TUSC3, TUT4, TXLNG, TXN, TXNDC12, TYRO3, U2AF2, U2SURP, UBA5, UBE2B, UBE2D1, UBE2K, UBE4A, UBN2, UBR5, UFD1, UFL1, UIMC1, URB2, URGCP, URM1, UROD, USB1, USE1, USP10, USP11, USP31, USP33, USP46, USP49, USPL1, UTP14A, UXT, VAPA, VCAM1, VEGFA, VPS18, VPS35, VPS4B, WAPL, WASL, WDR47, WDR75, WDR76, WLS, WRAP73, WSB1, XPO1, XPR1, XRN1, XRN2, XYLT1, YBX1, YPEL3, YPEL5, YTHDC1, YY1, ZBTB11, ZBTB24, ZBTB47, ZC3H15, ZCCHC8, ZEB2, ZFC3H1, ZFHX4, ZFYVE26, ZKSCAN1, ZMAT1, ZMIZ2, ZMYND8, ZNF107, ZNF14, ZNF146, ZNF174, ZNF175, ZNF182, ZNF197, ZNF211, ZNF230, ZNF235, ZNF256, ZNF263, ZNF264, ZNF28, ZNF287, ZNF3, ZNF30, ZNF304, ZNF35, ZNF354A, ZNF358, ZNF37A, ZNF383, ZNF416, ZNF426, ZNF429, ZNF436, ZNF44, ZNF440, ZNF441, ZNF443, ZNF445, ZNF468, ZNF506, ZNF510, ZNF540, ZNF543, ZNF544, ZNF546, ZNF549, ZNF557, ZNF561, ZNF570, ZNF583, ZNF585A, ZNF623, ZNF627, ZNF662, ZNF671, ZNF699, ZNF708, ZNF710, ZNF721, ZNF724, ZNF728, ZNF738, ZNF749, ZNF75A, ZNF778, ZNF780B, ZNF791, ZNF821, ZNF84, ZNF841, ZNF845, ZNF85, ZNF92, ZRANB1, ZW10, ZXDC, ZZZ3

Column: aau4139_Table_S1.xlsx-Sheet1-Unnamed_10
Caption: Table S1
Genes (1014): AAR2, ABCA7, ABHD17A, ABHD17B, ABHD4, ACAA1, ACADM, ACAT1, ACBD5, ACSL4, ACTL6B, ACTR6, ACVR2A, ADAM11, ADAMTS2, ADAP1, ADGRL4, ADNP2, AEBP2, AFF1, AFF4, AHR, AIF1L, AIP, AK6, AMPH, ANAPC5, ANKRD24, ANKRD26, ANKRD37, ANO6, AP1B1, AP3M2, APC, APC2, APEX1, APLNR, APLP1, ARAP3, ARFGAP1, ARFRP1, ARHGAP10, ARHGAP5, ARHGEF1, ARHGEF2, ARHGEF25, ARID5B, ARK2N, ARL2BP, ARL4D, ARMC1, ARRDC2, ATMIN, ATOSA, ATP11B, ATP1A1, ATP1B2, ATP1B3, ATP2B4, ATP5F1B, ATP5MF, ATP6V1D, ATP6V1H, ATRAID, ATRN, ATRNL1, ATRX, ATXN7L3, B3GAT2, BABAM1, BAZ2A, BBS7, BCL7A, BCOR, BET1, BEX3, BHLHE40, BIRC2, BIRC6, BRD1, BRINP1, BTAF1, BTBD1, BZW1, C11orf96, C17orf75, C1QBP, C5orf15, C5orf22, CACNA1I, CACNB1, CADM4, CALML4, CAMSAP2, CASP8AP2, CAV2, CBARP, CBLB, CBX5, CCDC47, CCDC6, CCDC9, CCDC97, CCM2, CCNT2, CCP110, CCSAP, CCSER2, CCT4, CCT6A, CD274, CD59, CD93, CDC14B, CDC42, CDC50A, CDH18, CDIP1, CDK18, CDK5RAP3, CEBPZ, CELF4, CEP192, CEP76, CFAP20, CFL2, CHD8, CHD9, CHKA, CHRDL1, CIC, CIRBP, CIT, CLCN3, CLCN4, CLIP4, CLTC, CMAS, CNOT2, CNOT6L, CNP, COA3, COBLL1, COG3, COL12A1, COL9A2, COPE, COPZ1, COQ10B, CORO1A, COX7A1, COX7B, CPEB2, CPEB3, CPEB4, CPED1, CPSF3, CPSF6, CRB1, CSAD, CSNK1G1, CSTF1, CTCF, CUL1, CUL2, CXCR4, CYB5R3, CYB5R4, CYLD, CYTH2, CYYR1, DAPK3, DCAF17, DCAF7, DCX, DDHD2, DDX1, DDX17, DDX18, DDX20, DDX50, DENND3, DENND4B, DHX30, DIMT1, DLD, DLG4, DLGAP4, DMXL2, DNAJA1, DNAJC2, DNAJC5, DNAL4, DNM1L, DNMT3A, DNPH1, DOCK9, DOK5, DPYSL2, DST, DSTN, DTNA, DUSP1, DYNLL1, DYNLT3, ECE2, EDEM3, EDRF1, EEF1A2, EGR1, EGR2, EHBP1, EIF1B, EIF2AK2, EIF2B2, EIF3E, EIF3I, EIF3J, EIF3L, EIF4A2, EIF4B, EIF4G2, EIF4G3, EIF4H, ELF2, ELK1, ELMO2, ELP1, EP300, EPB41L1, EPB41L3, EPB41L4B, EPC2, EPHA2, EPHB6, EPS15, ERCC6L2, ERF, ESF1, ETNPPL, ETS2, EXD2, EXOC5, EXOC8, EXPH5, EZH1, EZR, F13A1, FAM131A, FAM13B, FAM161A, FAM20A, FAM3A, FAM53C, FAM76B, FBL, FBRS, FBXL16, FBXL19, FBXW7, FCHO1, FEM1C, FERMT1, FERMT2, FERRY3, FGF9, FGFR1, FH, FHL5, FKBP15, FLCN, FLT1, FMNL3, FNDC4, FOSB, FOSL2, FOXJ2, FOXP1, FRAT1, FRY, FXR1, FZD3, GAB1, GAB3, GABPB1, GABRA4, GANAB, GARS1, GATAD1, GEN1, GFAP, GGT5, GID4, GIGYF2, GJB1, GJB6, GLCCI1, GLIS3, GLS, GNAI2, GNAO1, GNB1, GNB5, GNPDA1, GOLGA3, GPATCH2L, GPER1, GPKOW, GPRC5B, GRIK3, GRIN1, GRK3, GSK3B, GSPT1, GSTM1, GSTO1, GSTP1, GTF3C1, GTPBP1, GUCD1, GYG2, H2AZ2, HACD3, HDAC6, HEATR6, HECTD1, HELZ, HEPH, HERC1, HERPUD1, HIF3A, HIVEP2, HK2, HMGXB4, HNRNPA2B1, HNRNPC, HNRNPH2, HNRNPM, HNRNPUL1, HOMER2, HP1BP3, HPS5, HS3ST2, HSD17B14, HSD3B7, HSP90AB1, HSPA9, HSPB8, HTATSF1, ICAM5, ICMT, ID1, ID2, ID3, IFI16, IFT70A, IFT80, IGSF8, IGSF9B, IKZF5, IL1R1, ILF2, ING3, IP6K1, IP6K2, IRAG1, IRAK3, ISCU, ITCH, ITM2B, ITPK1, IVNS1ABP, JADE1, JADE2, JKAMP, JOSD1, JUN, JUNB, KANK1, KAT7, KCNC2, KCNC4, KCNJ5, KCNMA1, KCNT1, KDM3A, KDM4A, KDM5A, KDM5B, KEAP1, KHSRP, KIAA1143, KIAA1671, KIF16B, KIF1B, KIF3B, KIF3C, KIFAP3, KLF13, KLF2, KLF3, KLHL42, KLHL9, KMT2A, LAT2, LBH, LEF1, LENG1, LEPROTL1, LGALS3, LIFR, LIMD1, LMO2, LMTK2, LPP, LRCH1, LRP2, LRRC61, LRRFIP2, LUC7L2, LZTS3, MACIR, MAGI3, MAGT1, MAN2A1, MANSC1, MAP3K13, MAP3K4, MAP4K4, MAP9, MAPK3, MAPK6, MAPK8, MARCHF6, MAST1, MBD2, MBTD1, MCAM, MCHR2, MCL1, MDC1, MDK, MECP2, MED13, MED13L, MED18, MFN2, MGAT3, MGAT4A, MGLL, MGRN1, MICU3, MIER3, MINDY3, MIS18A, MKNK2, MLF2, MLH1, MLH3, MOB3B, MOB4, MON2, MOV10, MRPL28, MRPL47, MRPL55, MRPS12, MTCL2, MTFR1L, MTMR2, MTMR3, MTX3, MYG1, MYH9, NAA25, NAA35, NAV1, NAV3, NCOA1, NCOA2, NCOR2, NCS1, NDC1, NDUFA5, NDUFAF6, NDUFB6, NDUFS1, NDUFS7, NECAB1, NECAB3, NECAP1, NEDD8, NEFM, NELFE, NEXMIF, NFATC3, NFATC4, NFE2L1, NFE2L2, NFE2L3, NFIC, NFX1, NHERF1, NHSL3, NID2, NLK, NNT, NOL10, NOL9, NOP58, NOVA1, NPEPPS, NR4A1, NSD2, NT5C2, NTN4, NUBP2, NUCB1, NUDT11, NUFIP2, NUMBL, NUP133, NUP153, NUP50, NUP88, NXPH1, NYAP1, OCA2, OGFOD1, OLIG2, ONECUT2, OPRL1, OPTN, OSBP, OSBPL6, OSBPL8, OSER1, OSGEP, P4HA2, PABPC1, PABPN1, PACS2, PADI2, PAG1, PAIP2, PAK1IP1, PAK3, PALS2, PANK3, PAPLN, PAPOLA, PCBP2, PCDH11X, PCDH17, PCDH8, PCNX4, PCSK2, PCSK7, PCYOX1, PCYT1B, PDE10A, PDE1A, PDE1C, PDGFRA, PDS5B, PDYN, PDZRN3, PELI2, PER2, PER3, PEX1, PGK1, PHAF1, PHF11, PHF20, PHF3, PHF5A, PHKA1, PHKB, PHKG1, PIK3CB, PIK3IP1, PIN1, PITPNM3, PITRM1, PJA2, PKM, PLA2G5, PLBD2, PLK2, PLXNA1, PLXNA2, PNRC2, POGK, POLA1, POLDIP3, POLR2B, PPEF1, PPFIA4, PPP1CC, PPP1R9B, PPP2R1A, PRKAR1A, PRLR, PRMT5, PRMT8, PROX1, PRPF6, PRR14L, PRSS16, PSD, PSEN1, PSMA6, PSMB5, PSMC4, PSMD3, PTCD3, PTGDS, PTH2R, PTP4A1, PTP4A2, PTPN21, PTPRB, PUS3, QKI, RAB11A, RAB11FIP1, RAB11FIP3, RAB1A, RAB20, RAB21, RAB30, RAB3IP, RAB9B, RAD18, RAD23A, RAF1, RAI1, RAP2A, RAP2B, RAPGEF3, RAPGEFL1, RARA, RARS1, RASAL1, RASGRP2, RASSF2, RASSF4, RASSF7, RBFOX1, RBM22, RBM27, RBM28, RBM7, RBMS3, RC3H1, RC3H2, RCOR3, RERE, REST, RFC1, RFX3, RFX7, RGCC, RGP1, RGS2, RHEB, RIF1, RIMKLA, RIOK3, RNF126, RNF14, RNF157, RNF167, RNF187, RNF19A, RNF2, RNF44, ROBO2, RORA, RPL3, RPL31, RPL6, RPLP0, RPS3A, RRAGD, RSBN1, RTRAF, RUNDC3B, RUNX1, RUSC1, S100PBP, SARS1, SAT1, SAXO6, SBF1, SCAF11, SCHIP1, SCML1, SCRG1, SCYL1, SDCBP2, SDF2, SEC11C, SEC14L2, SEC22C, SEC31B, SEL1L, SENP2, SENP3, SEPTIN4, SETBP1, SETD1A, SETX, SEZ6, SF3A1, SF3B2, SF3B6, SFPQ, SFSWAP, SGSM3, SH3BP4, SH3GL2, SH3GLB2, SHPRH, SIRT1, SIX4, SLC16A6, SLC16A9, SLC1A3, SLC1A5, SLC22A3, SLC24A2, SLC25A15, SLC25A36, SLC35D4, SLC39A9, SLC45A4, SLC4A8, SLC5A11, SLC7A6OS, SMAD5, SMAP2, SMARCA4, SMARCC2, SMARCD1, SMC1A, SMG7, SMNDC1, SMU1, SNCA, SNED1, SNRNP70, SNRPA1, SNTB2, SNW1, SNX29, SNX3, SON, SORBS2, SORBS3, SOX6, SOX9, SPAG6, SPAG7, SPATA2, SPG11, SPIN1, SPOP, SPTBN1, SPTLC2, SRCAP, SRF, SRRT, SRSF3, SRSF5, SRSF7, SSH1, SSX2IP, ST18, ST3GAL5, ST6GALNAC5, STARD7, STAT4, STK4, STMN2, STUB1, STX10, SUB1, SUCO, SUGP2, SUMO2, SUPT16H, SUSD6, SYNGR1, TAF5L, TAFAZZIN, TASP1, TAX1BP1, TBC1D12, TBC1D24, TBL1X, TBR1, TBX18, TBX3, TCF4, TCOF1, TDP2, TENT4B, TESK2, TF, TFCP2L1, TGFBR1, THADA, THAP2, THOC1, THRAP3, TIA1, TIGAR, TIMCC, TIMM9, TIMP3, TINF2, TMBIM6, TMED3, TMED7, TMED8, TMEM106B, TMEM131, TMEM147, TMEM183A, TMEM38A, TMEM59L, TMEM87A, TMF1, TNFAIP3, TNFSF10, TNPO1, TNPO2, TNRC6B, TNS1, TNXB, TOLLIP, TOP2B, TOPBP1, TOX4, TPCN1, TPR, TRAF1, TRAF5, TRAK2, TRIB2, TRIM2, TRIP13, TRMT6, TRPC4AP, TRUB1, TSC22D3, TSC22D4, TSN, TTC21B, TTC3, TTC33, TTI1, TUBB4A, TUBGCP6, TXLNA, TXNDC15, TXNL1, TYRO3, U2AF2, UACA, UBAP2, UBASH3B, UBE2B, UBE2H, UBE2R2, UBE2W, UBFD1, UBN1, UBR4, UBR5, UBR7, UBXN4, UBXN8, UCHL5, UHMK1, UIMC1, UROD, USE1, USP13, USP31, USP37, USP39, UTP25, VAMP2, VAPA, VAT1L, VPS13B, VPS35L, VPS37D, VPS4B, VSTM2L, WAPL, WARS1, WASF1, WDR1, WDR35, WDR43, WDR75, XAB2, XRN1, XRN2, XYLT1, YBX1, YWHAE, YY1, ZBTB24, ZBTB25, ZBTB39, ZC3H12B, ZC3H13, ZC3H14, ZC3HAV1, ZCCHC10, ZFAT, ZFC3H1, ZFHX4, ZFP30, ZFYVE9, ZIC1, ZIC2, ZIK1, ZKSCAN1, ZKSCAN2, ZKSCAN5, ZMYM2, ZMYM4, ZNF106, ZNF107, ZNF12, ZNF14, ZNF143, ZNF148, ZNF155, ZNF17, ZNF175, ZNF18, ZNF180, ZNF184, ZNF211, ZNF213, ZNF221, ZNF225, ZNF264, ZNF268, ZNF283, ZNF287, ZNF30, ZNF304, ZNF333, ZNF347, ZNF354A, ZNF37A, ZNF391, ZNF398, ZNF416, ZNF417, ZNF420, ZNF430, ZNF440, ZNF443, ZNF45, ZNF468, ZNF483, ZNF484, ZNF485, ZNF490, ZNF506, ZNF518A, ZNF527, ZNF540, ZNF546, ZNF548, ZNF549, ZNF557, ZNF570, ZNF583, ZNF585A, ZNF596, ZNF613, ZNF620, ZNF638, ZNF652, ZNF662, ZNF675, ZNF699, ZNF701, ZNF708, ZNF721, ZNF740, ZNF746, ZNF773, ZNF776, ZNF780A, ZNF780B, ZNF791, ZNF813, ZNF841, ZNF845, ZNF91, ZNF92, ZNFX1, ZZZ3
